Paper: PMC8416113
Source: Rummagene, which extracts columns of genes from supplementary tables. Genes are given as human symbols even where the study used another organism, and not in the table's order.

Column: fonc-11-684984.nxml--Genes
Caption: MIR31HGYY1STAT1STAT3ZEB1NF-kBSOX2miR-361-3pβ-actinU6
Genes (6): NFKB1 SOX2 STAT1 STAT3 YY1 ZEB1
